Source: Rummagene, which extracts columns of genes from supplementary tables. Genes are given as human symbols even where the study used another organism, and not in the table's order.

Genes (7): GPRC5D, SDC1, KLRK1, CD70, SLAMF7, CD38, CD19
Column: fimmu-13-1050522.nxml--Neoantigen
Caption: high concentration on MM cells, but absent in non-malignant hematopoietic lineages or other tissues (18–**2**)  Selected non-BCMA-targeted CAR-T clinical trials for MMCD19SLAMF7GPRC5DCD138CD38CD70NKG2D

Paper: PMC9814974
